Paper: PMC12649045
Source: Rummagene, which extracts columns of genes from supplementary tables. Genes are given as human symbols even where the study used another organism, and not in the table's order.

Column: 40001_2025_3335_MOESM2_ESM.xlsx-Table_S1-Table_S1_List_of_immune_factors; 40001_2025_3335_MOESM2_ESM.xlsx-Table_S9-Unnamed_1
Genes (24): TNFRSF13C, TNFSF14, TMIGD2, CXCR4, MICB, LTA, TNFSF13B, TNFSF13, TNFRSF14, KLRC1, TNFSF4, CXCL12, CD27, IL6R, CD28, CD48, ENTPD1, VSIR, TNFRSF8, ICOS, KLRK1, TNFRSF4, ICOSLG, TNFRSF25

Column: 40001_2025_3335_MOESM2_ESM.xlsx-Table_S1-Unnamed_1; 40001_2025_3335_MOESM2_ESM.xlsx-Table_S8-Unnamed_1
Genes (13): CD96, CD244, LGALS9, TGFB1, IDO1, CD160, IL10RB, LAG3, CSF1R, NECTIN2, PDCD1, TIGIT, BTLA

Column: 40001_2025_3335_MOESM2_ESM.xlsx-Table_S1-Unnamed_2; 40001_2025_3335_MOESM2_ESM.xlsx-Table_S10-Unnamed_1
Genes (12): CXCL12, CCL24, CCL16, CCL4, CCL3, XCL1, CCL5, CCL15, CXCL1, CXCL16, CXCL2, CXCL5

Column: 40001_2025_3335_MOESM2_ESM.xlsx-Table_S2-Table_S2_Genes_associated_with_Aβ_and_Tau_retrieved_from_the_MSigDB_database
Genes (62): HAP1, PIN1, ABCA7, PSEN1, AATF, FYN, IFNGR1, CDK5, APH1B, FKBP4, GSK3B, PPP2CB, RTN4, SNCA, MARK2, TTBK2, ABCG1, BACE2, TMED10, STUB1, RTN3, GGA3, PRNP, SORL1, GSK3A, BIN1, RTN2, MARK3, RTN1, PICALM, DYRK1A, MME, RELA, IGF1R, PSEN2, HSP90AB1, CLU, ROCK1, MAP1A, TAOK2, NCSTN, DCTN1, ACE, MARK4, EFNA1, EPHA4, APEH, CASP3, HSP90AA1, SP1, PSENEN, APH1A, EP300, TNF, TAOK1, BRSK2, ACTB, APOE, BECN1, PPP2CA, ABCA2, HDAC6

Column: 40001_2025_3335_MOESM2_ESM.xlsx-Table_S8-Table_S8_Spearman_s_correlation_of_biomarker_genes_and_immunoinhibitors; 40001_2025_3335_MOESM2_ESM.xlsx-Table_S9-Table_S9_Spearman_s_correlation_of_biomarker_genes_and_immunostimulators; 40001_2025_3335_MOESM2_ESM.xlsx-Table_S10-Table_S10_Spearman_s_correlation_of_biomarker_genes_and_chemokines; 40001_2025_3335_MOESM2_ESM.xlsx-Table_S13-Table_S13_Pharmacological_agents_targeting_the_five_biomarker_genes
Genes (5): ZFP36L2, DDIT4, CKAP4, GGNBP2, BACH2

Column: 40001_2025_3335_MOESM2_ESM.xlsx-Table_S11-Unnamed_1
Genes (39): HAP1, EFNA1, APEH, RTN4, RTN1, APOE, PSEN1, ABCA2, GSK3A, TNF, EPHA4, PSENEN, PICALM, PSEN2, BECN1, RELA, BACE2, BIN1, RTN3, IFNGR1, SORL1, PIN1, NCSTN, ABCA7, APH1A, TMED10, CLU, IGF1R, ROCK1, GGA3, SP1, ABCG1, MME, ACE, APH1B, DYRK1A, RTN2, PRNP, CASP3

Column: 40001_2025_3335_MOESM2_ESM.xlsx-Table_S12-Unnamed_1
Genes (31): HDAC6, ROCK1, SNCA, EP300, GSK3B, FYN, DYRK1A, BIN1, MARK3, DCTN1, MAP1A, CLU, FKBP4, AATF, PPP2CA, TAOK2, MARK2, PIN1, HSP90AA1, STUB1, CDK5, PICALM, APOE, BRSK2, MARK4, TAOK1, GSK3A, ACTB, PPP2CB, HSP90AB1, TTBK2
